Source: Rummagene, which extracts columns of genes from supplementary tables. Genes are given as human symbols even where the study used another organism, and not in the table's order.

Genes (32): ANXA2, ARHGEF1, ASS1, CARS1, CYFIP1, DHX15, DHX30, FXR1, GTPBP4, HUWE1, LONP1, LTA4H, MRPS15, MRPS28, P4HB, PRPF6, RO60, ROCK2, RPL17, RPL30, RPS25, RPS3, RPS4X, SAMHD1, SNRNP70, SPATS2L, STAT3, TRAP1, UCHL5, YARS1, YWHAE, ZYX
Column: 41598_2024_70867_MOESM2_ESM.xlsx-Sheet1-Supplementary_talbe_S1_Results_of_mass_spectrometry

Paper: PMC11347618
